Paper: PMC8005622
Source: Rummagene, which extracts columns of genes from supplementary tables. Genes are given as human symbols even where the study used another organism, and not in the table's order.

Column: fcell-09-641981.nxml--Gene
Caption: calculate the relative gene expression normalized by GAPDH. The primer sequences are detailed in **Table 1**  Primer sequences in qRT-PCRUSP21GATA3MAPK1CD44CD133GAPDH
Genes (6): MAPK1, PROM1, USP21, GATA3, CD44, GAPDH
